Source: Rummagene, which extracts columns of genes from supplementary tables. Genes are given as human symbols even where the study used another organism, and not in the table's order.

Genes (30): RARRES2, TST, THYN1, UQCC5, TUBA1A, RPS2, HHLA2, TUBA1C, UQCR10, MT-CO1, CCNG1, RPL35A, PEBP1, IGLL1, ATP5MC1, MARCO, PSAP, LGMN, MT-ND2, DCTN3, PPDPF, FOXG1, MRPL43, GPX3, UBL5, PARK7, CST3, GLRX, OST4, RPS29
Column: 41598_2021_83459_MOESM1_ESM.docx-19-Gene_Symbol
Caption: 23 chickens utilized in this study can be seen in Supplemental Sect. 1. Figure **S1**  Supplementary Information 1

Genes (15): FZD6, UCP3, PRPF3, IGLL1, WASHC2C, ABHD6, MGP, CYP39A1, SCD, C6, PSAP, ADK, COL4A6, CALCOCO2, COG1
Column: 41598_2021_83459_MOESM1_ESM.docx-21-Breast_Muscle_3
Caption: 23 chickens utilized in this study can be seen in Supplemental Sect. 1. Figure **S1**  Supplementary Information 1

Genes (10): IGLL1, RPS29, UQCR10, RARRES2, UBL5, MT-ND2, RPL35A, MRPL43, OST4, DCTN3
Column: 41598_2021_Article_83459.nxml--Gene_symbol
Caption: of the 1715 ASE genes found in common among all tissues, a total of 3**4**  Genes with the strongest ASE evidence identified across three tissues using VADT and Ensemble’s VEP toolIGLL1OST4UBL5RPL35AUQCR10MRPL43RPS29RARRES2DCTN3MT-ND2

Paper: PMC7889858
